Source: Rummagene, which extracts columns of genes from supplementary tables. Genes are given as human symbols even where the study used another organism, and not in the table's order.

Genes (21): MAPK8IP2, LMX1B, PITX3, DDC, SLC18A2, CHRNA6, CADPS2, TH, NR4A2, NEUROD6, SLC6A3, SCN2A, SLC18A3, SMAD3, FOXA2, PRKCG, TENM1, CACNA2D2, ZIM3, KCNJ6, NTN1
Column: Table2.XLSX-Dopaminergic_neurons-Gene_expression_markers_for_Dopaminergic_neurons; Table2.XLSX-Dopaminergic_neurons-Unnamed_1
Caption: Click here for additional data file

Genes (8): SLC12A7, DBH, SLC18A2, NPFF, SYT1, TH, DDC, PNMT
Column: Table2.XLSX-Adrenergic_neurons-Gene_expression_markers_for_Adrenergic_neurons; Table2.XLSX-Adrenergic_neurons-Unnamed_1
Caption: Click here for additional data file

Genes (6): DBH, NPFF, DDC, SYT1, TH, PNMT
Column: Table2.XLSX-Adrenergic_neurons-Unnamed_11
Caption: Click here for additional data file

Genes (7): BRCA1, SLC18A3, ACHE, SLC5A7, TAC1, ACLY, CHAT
Column: Table2.XLSX-Cholinergic_neurons-Gene_expression_markers_for_Cholinergic_neurons; Table2.XLSX-Cholinergic_neurons-Unnamed_1
Caption: Click here for additional data file

Genes (1926): MKRN2, SELENOH, HCRT, SLC22A5, KLK3, LIF, NXF1, PAK1, MT-ND5, TRIM17, TXNRD3, PTGS2, TFB2M, SMPD3, GLB1, ARPC3, GRIA2, SAGE1, STAT1, ZP3, GDF1, B3GAT1, CHORDC1, CDC42, ASAP2, TBC1D5, RPS4X, CSNK1D, VIPR1, SOST, GALC, HSPA5, OXER1, FHL5, GPR78, ADAM17, IL23A, FTL, NUCB1, PON2, GSTM1, PDAP1, TRAM1, CASP9, HLA-A, MAPK14, TIMP1, IL17A, NUCLEOLIN, TRIM32, DNAJB6, LBP, RAB1A, FCGR3B, GIP, ASXL1, APLNR, HCN1, SMG1, ACE2, PDE4A, GFAP, CRYAB, C4B_2, IGFALS, ALAD, PLA2G6, AFF1, SBNO2, PCNA, TRPV1, TMED7, CDKN2D, S100A9, PSAP, LPO, PRKAA1, SRA1, SCN8A, OPN1MW, NR0B2, ST3GAL2, UGT1A9, PRRX2, TACR1, PLIN4, PITX3, MAT2B, RNH1, ATP2C1, TUBA1A, APLN, TINAGL1, PPP1R9B, CNNM2, AKR1A1, CALR, CCDC82, SYT17, GSK3B, PSEN1, SPPL2C, TOMM20, ATN1, MRGPRX3, USP25, MT4, TRPV6, PPP1R1B, ARG1, SIGMAR1, RAB11FIP3, SLC1A6, OBP2A, CHRM3, NAT2, FSIP1, IL7, EBPL, PSMB8, SEPTIN4, NECTIN2, HTRA2, TRIM9, UTRN, CEACAM6, EIF2B1, AVP, GPR65, APAF1, CCN1, ADH1C, LRRK1, SERPINA3, UBB, INPP5K, AMIGO2, TMEM59, SOCS3, PAM, SEL1L, SMUG1, GPR143, C1R, PNOC, MAP2K6, IL13RA1, CNR1, HRH3, NFKB2, GSPT1, SETD2, PAK6, PGLYRP3, MTX1, YWHAZ, HSF1, SAT1, PREP, CALD1, MC1R, ZNF646, SQSTM1, GPRC5D, WWOX, SLC8A3, PLK1, PDE7B, GSTP1, APOA1, NR3C2, FLVCR1, LRPPRC, MBD2, PLEK, CXCL12, MYDGF, BAG3, CALB1, CMA1, CDA, CASP8, RIPK3, NFKBIA, MIDN, PSMD6, MAP3K11, EPHB2, EIF2B3, IL1A, PLPPR1, TCF3, CRMP1, APBB1, ASIP, GAST, ADAMTSL1, TIMP2, NFE2L2, DAPK3, JUP, TIMM8A, SHMT1, FBXO2, RPS6KB1, AGFG1, MYO5C, HSPD1, TM7SF2, CTSZ, RGS10, GPR158, ESR1, ANG, HIP1R, HLF, GORASP2, POLB, DDC, KHDRBS1, HMOX1, VPS35, DCTN4, CCL3, ATP1B4, CWC22, ANGPT1, RSPO2, INSR, PSG5, HSPA4, STMN2, CCN6, ADORA2A, OPN1MW2, IREB2, RAPH1, TAS2R38, MCHR1, HEPH, GPR139, PTPN6, SH3BP5, RAB3IP, THBS1, DBI, SNCB, AQP1, NOD2, OPRL1, DNAJA2, YWHAH, PARP1, DNAJC14, CYP11B1, UBE2V1, ADH1B, XPO5, ERN1, SEC14L2, CD200, LSM2, AHSA1, HSD17B6, MMP7, MRC1, THOP1, HTR6, SIPA1L2, SLC6A8, MUL1, GPR17, XRCC3, UMOD, CP, GLUL, ELOVL7, PEA15, GPC4, POTEF, RIDA, FLNB, RAB32, ROCK1, PHOX2B, TICAM2, LRP10, BRCC3, RAB29, SLC18A3, GPR6, RAI1, EIF2S2, CYP2C9, L1CAM, GRK3, DNAJC12, NOS1, GRIN1, CHRNB4, CTSK, PSMA2, RAP1B, SERPINE1, LOC102724334, SLC40A1, UNC13C, TAF1, PCP4, TAP1, GPR55, APOB, PRSS53, ATXN10, SOX6, KCNJ4, CD2AP, FGF23, GDF5, CALCOCO2, CAV2, EPO, IL33, GPR142, FASLG, PEAK1, LAMP1, SLC25A1, SPN, FCGR3A, VPS11, POU5F1, OPN4, GNAL, NEFH, IDE, DRD5, HIF1A, DEPDC7, TLR9, ACE, NDUFS4, EEF2K, PPP1R13L, CPLX1, KCNMA1, SLC2A6, DYNLT3, NLRP3, MAP3K3, PINK1, DRC7, TLX1, PACRG, GFPT1, C9orf72, MAOB, GJB6, FXN, CCK, MFHAS1, IL9, TPO, CHST1, NCS1, ENO2, IFIT3, SYT11, WNT5A, LIFR, BMI1, CYBB, PPIL4, RAP2B, SLC30A10, HLA-B, HPD, IDUA, SIRT5, EPHX2, PNPLA6, TRPM7, DECR1, FN1, CD24, TLCD3B, SLC1A1, PLD2, PCMT1, UBTF, SLC2A1, BAX, SEC22A, GJC2, MFN2, CACNA1A, HDAC1, TMEM163, ROCK2, CTNNB1, IL18, NR1I3, EGR1, P2RX1, RPS8, VPS26A, PSIP1, PPP3R1, MT-CYB, HAPLN2, REG3A, RPL13, AIF1, RTN4R, NEDD4, YOD1, CXADR, REN, LAMP3, SEMA6A, PDSS1, REM1, SLC6A2, COX8A, KCNIP4, PPY, MTNR1B, CRISP2, TPCN2, ATG5, FTMT, NKTR, USP3, LINGO2, YWHAE, GALNS, RTL10, FBXO48, RABEP2, AGO2, LTA, SEMA5A, FBXW7, HSPA1A, SHMT2, WASF2, COMT, RPL14, CA2, UTS2R, TOR1A, ZSCAN21, SLC1A2, MT-ND3, RAB39B, MTA1, IGF2R, APH1B, RHOT1, KRT10, NEDD9, MAK16, SLC41A1, CNTF, MAPT, RMDN1, DICER1, TFDP2, KLF4, VGF, MMP3, CYP1A1, LGMN, FGF18, DUSP2, SH3GL2, SST, PITX2, AFDN, PTPRC, FMO2, FOXA2, TFR2, PTX3, VIM, SCG3, SLC8A1, LEP, AFF2, TET2, CHRFAM7A, SERPINA1, NCSTN, TLX2, GRM2, ARF3, SFTPC, MAP3K12, GPRC5C, SLC20A2, REG1A, TMEM106B, STX6, PPP4C, STUB1, SPP1, RGMA, F12, MOGAT3, GAK, FBXO42, KHSRP, TRAP1, SUCLA2, FOXP3, TTR, MAPK3, SERPINA5, CDK1, NDUFAF2, BMS1, EHMT1, SYBU, CACYBP, MSRA, PSMC4, TAC1, SIRT2, EBF3, TSC2, IL27, PROKR2, NTS, ALDH2, ATG12, RPH3A, TMEM230, MAP1S, NCAPG2, SKIL, BCL2, DMRT1, BCHE, MSC, ANKRD50, PSPH, IL10, BAP1, ASCL1, MSX1, SLC18A2, MTTP, MECOM, NPPB, MARK1, NACC1, PKD1, ADRB2, ZNF436, KLK7, LRP2, ST13, MCL1, NR2C1, RHEB, CHCHD10, TNFRSF1B, IL17D, CUL1, TPTE2, HBG1, PPIG, PPIL6, ACY1, WAS, ZNF512B, RNF146, AQP9, ADCY5, ANXA5, PRRX1, ST8SIA3, FTH1, ACOT7, FBXO41, NMD3, UCHL3, CLN3, SKP1, IMMT, CTSD, NLRP1, ADCYAP1R1, FKBP9, FA2H, CDCA3, HCN3, TBC1D9, TYW1B, SP1, FRY, PGLYRP2, ZNF569, ERBB3, SIT1, SLC6A11, DNAJC5, MTHFD1, FYCO1, YIPF3, ESR2, PRDM2, FGF9, VCP, ITGA8, NOS2, F2, NPEPPS, EEF1A2, ADAM10, RPS6, CD69, PDE10A, SIRT3, CRY2, FGF20, ZFPM1, MTIF3, HDAC4, DGKD, LRP1, HK2, CNGA1, TRPC1, AKR1B1, SH3RF1, APP, PRKN, CRYM, KLK2, ACO2, ATOX1, HSPA1L, PSMG1, ACAD8, NDFIP1, FKBP7, CASK, ANGPT2, MT-CO2, NUDT1, MYD88, ACSBG1, PENK, USP13, PPIL3, PPARD, AIMP2, G3BP1, USP15, HSPB2, GAD1, TRAF2, PAX4, TPT1, CCN2, PLAG1, NOX1, SEPTIN5, TF, MTHFR, FGF8, PPP1R17, GSR, PSAT1, CD36, TNKS2, SNCAIP, CADPS2, KLF9, HOMER1, MAPK1, SLC7A1, ATP5F1B, CXCR4, MT2A, DAXX, VPS29, HAS2, TRIM3, PHLDA2, PRKAB1, NCEH1, LYPD5, HMGB1, F2RL1, SNRNP70, ADIPOQ, DLG2, REST, GABARAPL2, ATXN2, COL5A2, VIPR2, F9, CTNNBL1, HERPUD1, HDAC6, KLC1, SOX2, UBC, PARK7, PHACTR2, GAD2, IGF2, HSP90B1, DVL1, IL6, SLC39A8, ZNF165, SLC11A1, PLK2, OR10A4, MGMT, FKBP3, TP53, PPIL1, BDNF, NRG1, SPRY1, DNMT1, OPRM1, PFN3, PTBP1, ACAD9, RAB7B, PAFAH1B1, RET, DRAXIN, NCK2, ARRB1, ATP7A, CDCP2, GPR37L1, GBF1, BMP2, TPH2, ATR, GTPBP6, MPO, CRAT, MEF2D, DDIT3, SCD, TMEM229B, ITPR1, SORL1, MCAT, MLKL, P4HB, ST8SIA4, WFS1, FBXO8, PRKCG, MAP1LC3A, ACMSD, RPS28, TCL1B, TIMP3, MARK2, BORCS7, SELENOT, STXBP1, NEK1, LPA, OGG1, TXN, MS4A6A, ANK1, RNF41, ERCC6L2, ABCB6, PM20D1, ZNF746, CSF3, CLSTN3, QSOX1, OSMR, MOK, PROCR, FGF1, KNG1, GATA2, FKBP4, C4A, MPHOSPH6, NR4A2, CPOX, NDUFS7, CSF1R, SCN2A, PANK1, FBXW12, ZFP90, IFNG, GNPDA2, PRKACA, FBP1, NRF1, MAOA, TLE5, DTNBP1, FAM187B, CEL, SERPINF1, SLC16A7, GRN, XRCC1, CREB1, PYCARD, MMRN1, G6PD, DNER, CCR7, RHOV, TAL1, NPPC, HSPA8, KDR, SYNM, UCHL1, BRINP1, PDCD2, CACNG5, SATB1, ORAI1, EHHADH, SGSM3, COL17A1, SPG7, CHAT, CHM, POLDIP2, STK39, PSMB9, SCN1A, TNFRSF14, TXNIP, PHYHD1, SEPHS1, PICALM, GJB2, RGS9, SELE, MAP2, AOC1, APEX1, RAB6B, PPP1R15A, PER1, TPSG1, PROP1, OXR1, STK35, KCNA5, LRPAP1, MCCC1, PLXNA4, ANO3, CD200R1, LAMP2, CRYZ, PPID, MARCHF5, CDKL5, ACO1, USP10, PGP, SIRT1, CCKAR, PTN, CTSB, ELAVL1, CUL9, DPP4, FCER2, PTGES, FBRS, CYP27B1, MZB1, GPER1, STAT4, DCN, NRGN, SF3B1, FAM47E-STBD1, ARL6IP5, ABCC2, ARSA, UCP2, NFE2L1, DRD4, NQO2, GPX7, PDIA2, LONP1, SYN3, MBD5, BRAF, CX3CL1, PEBP1, USP1, GCG, MINDY4, ACHE, EZH2, NUCB2, GRIN2D, NTRK2, NTF4, PCNT, AGTR1, USP24, HEATR3, PVALB, FKBP2, DHRS11, FST, ART4, ATM, APRT, NTF3, RIT2, TCEANC2, TLR2, IL1RN, EGLN1, TGFB1, CACUL1, TMED9, EPHB1, SLC7A11, CASS4, MYCN, PTEN, CYP4F3, CALB2, EDN1, MDGA2, SELENOP, SLC11A2, POLG, HEXA, DCC, MAG, ISG20, HTT, CHRNB3, RRN3, FGF13, GLA, STXBP3, HCLS1, LINGO1, RBMS3, AIFM1, RAB8A, CD38, DHDDS, HS1BP3, KMT2A, CDKN2A, MTR, GLP1R, PTGER4, ANK2, HMGXB3, GPRC6A, CNBP, GLIS1, VHL, ABCB1, UQCRH, PTK2B, PDSS2, DNMT3B, GABARAP, ADA, RAD51, PTGDR2, PAGR1, PDHA1, TIAL1, DCDC2, OGDH, NBL1, PNO1, SLC39A10, NPM3, GET3, PRDX5, MATN3, KLF6, GRIN2C, DOCK3, ECHS1, PSEN2, KLK6, BACE2, DNAJC1, VCAM1, CRP, ADCYAP1, SHC3, DST, DRD3, BIN3, CST3, GSTK1, HLA-DRB5, SLC8B1, AKT1, CSF1, PTH, RAD51B, P2RY1, HDAC9, SIGLEC7, RER1, STX1B, USP37, WBP1L, AXIN2, MAPK8IP1, LRP8, HTRA1, USO1, GRM4, DRD2, MTCL3, MMP1, MTDH, TKT, ROS1, LGALS4, PTGER2, KANSL1, ATP1A3, DLD, GLUD2, PLEKHM1, TOM1, COPE, VDR, HPGDS, NUCKS1, NTRK1, SMS, SLC39A2, MIF, TUBA4A, KDM6B, SATB2, WNT4, E2F1, FAF1, NES, PGLYRP1, PRDX1, SARM1, GDNF, NOTCH2, C19orf12, CHCHD2, SPR, TNIK, CDKN1B, RPL32, TARDBP, MANF, MAPK10, SLC14A2, SI, MMP9, FADD, CYP1A2, CFP, UBTFL1, CTSO, QDPR, SRY, MPZ, KCNJ6, GLRX, PAEP, LY6E, HNRNPA1, CAB39L, COL11A2, PRKCD, ADH7, HSPB1, SOAT1, STH, RB1, ARIH1, GRIK3, CDKN1A, PRKAA2, AGER, PTPRA, LIN28A, ZNF763, FGF2, APC, LAD1, PPM1H, CASR, MBP, RAB35, MCU, GCH1, NEIL1, CTIF, P2RX5, FBXO9, MGAM, BCR, ACACA, ACTB, UGT1A5, MAS1, CD59, TP63, COQ2, CUX1, PPP1R1A, EIF4EBP1, IFNAR1, B4GALNT1, PIK3CA, ARC, TCIM, CALCR, HSPA1B, MAP1B, DYRK1A, CLOCK, PIP4P2, ITPR3, CASP3, SUGT1, PSENEN, SLCO6A1, DPYSL2, GC, SCLY, PDIK1L, GHSR, TEF, FGG, TOMM40, MMP8, HSD17B7, DLG1, COPS5, FDXR, CHP1, FOSL2, MED1, HSP90AA1, CHIT1, ISG15, ECD, FXYD1, CYP2D6, GPR151, CD47, TRIM27, PTGES3, LPAR3, CSMD1, UQCRFS1, DNM1L, CCL2, MCIDAS, TNK2, P3H4, PROC, TRIB3, TET1, PDC, MCOLN1, PRDM6, MYL4, DDIT4, DHDH, AR, PGK1, TWNK, SMN1, TRMT112, NDUFV2, SPTBN1, BAG1, PROS1, TMPRSS9, CX3CR1, FGB, PTPN22, NRTN, MMP2, INS, PAPOLA, RMDN3, BNIP3L, PIK3CD, SYNJ1, CTRL, XK, TREM1, APOC3, SBNO1, ALB, MAFF, PLG, TRIM41, PRKACB, SV2C, DLGAP4, COX5A, GAP43, LRRK2, SLC17A6, LAMC2, MVP, MGLL, MOG, MT-ND2, CFB, P2RY6, ESRRG, GLUD1, PDE1B, DNAJB1, VPS41, AGT, GSTA4, CLU, GRK5, HIF3A, SLC25A28, MT3, TXNRD1, SLC6A4, GPR88, MACF1, SIAH1, ANKHD1, TLR4, GRM3, ZFYVE26, HNF4A, LGALS1, NT5E, MRPS30, CYP1B1, SMPD1, GRAP2, MIP, EEF2, ABCA1, GHR, SPHK1, FKBP1B, ELAVL4, ENDOG, OR13C5, CXCL8, TALDO1, CNTNAP2, PIK3CB, LGR6, RNF19A, SMN2, TIPE2, DNAJC13, EEF1A1, SNCA, GDF15, AMBRA1, OCM, GBA1, ENDOU, UBE2L3, ZUP1, RBM3, VSNL1, DNM3, S100A10, DBNL, ADORA1, BAG5, MYOC, CD180, PRKD1, HSD17B10, ANKK1, OPTN, TRH, UBE2K, PROK2, ELF4, TMEM134, XAGE1B, SGCA, EIF1, MAP6, GRK2, JTB, SLC2A13, CCL26, CSRP3, BST1, DNAJB9, HGF, P2RY2, RRAS2, ARR3, TRPM2, SNAP23, FAM47E, ADH4, CASP6, PLD1, HFE, VEGFA, GOLGA6A, DPP7, PANK2, GPR37, HTR1B, MPRIP, MX2, EIF3A, RTN1, TUSC2, RMDN2, SLC27A2, HLA-DQB1, AQP4, RAC1, P2RX3, DLG4, FKBP1A, OPN3, RAB6A, SLC16A1, PRDX2, GABPA, CD14, MAP2K7, TMC3, OPA1, MME, CYP20A1, SRRM2, SCN9A, CYLD, CA12, LIPJ, FUBP1, GTF2H4, P2RX4, COASY, COL13A1, ULK1, VAPB, GAPDH, NOCT, CAPN1, SGK1, TRAT1, SETD1A, MAP2K2, CDK6, DCUN1D1, NPY, TNMD, NPAS2, RAB1B, SLC33A1, HCN2, P2RX7, SEPTIN14, MTFMT, SNCG, PIN1, LTF, TOX3, THY1, SLC50A1, HK1, LMNA, CTSC, NELFE, PDYN, BIN1, CAT, TYMS, IL13, PDE7A, NUBP1, SV2B, PON1, GSTO1, SCGN, FBXO7, CYP2E1, NPC1, SLC22A1, HSPA9, LMX1A, TCOF1, SGCB, CIB1, DUSP26, SLC6A3, PPIL2, ACTBL2, ATF4, GLI1, DPEP1, CNTN2, MYC, PQBP1, INPP5F, MFAP1, DBH, ATP13A4, NR4A1, GPX1, CNKSR3, LRP6, TPM1, ACP3, RNASE4, KL, CHI3L1, EPB41L2, FOXO1, MRGPRX4, GBA2, ASAP1, CASP7, AMFR, TREM2, LY6G6D, ASIC2, STIM1, MAP4K4, NOL3, MT1A, PIK3C2B, PHB1, NEFL, TBP, ALOX5, NDN, SRGAP3, XPR1, TMED7-TICAM2, GSTM2, DDX53, HTR2A, RRAS, PEDS1-UBE2V1, MCF2L, UBQLN2, GRK6, SNX6, GRM5, CD34, FYN, TMPRSS6, IP6K2, LILRB1, NPM1, XYLT2, NPTX2, CARD16, EIF4G1, HP, RMC1, SREBF1, PAWR, CLK1, ADGRB1, TFAM, PECAM1, SNRPF, PXDNL, IZUMO1, TGM2, KRT31, LGALS3, MT1B, PLXNA2, PPARG, MEF2C, PDE8B, TRAPPC2L, FKBP5, LCN1, EPRS1, TOR2A, RXRA, TRIM10, KRT7, USP40, CRHR1, EIF2B4, PAH, GPNMB, RALBP1, PPARGC1A, LAG3, NIF3L1, SCARB2, A2M, ATG7, PSMD11, VSX1, TYR, SEC16A, CCDC62, ABCC8, PDIA3, FFAR1, GIT1, RAB4A, SART3, CCKBR, ABL1, RING1, TMED10, EIF4A2, RREB1, HSD3B7, EIF2B2, NEUROD6, CDK5R1, SLC6A13, CDNF, RENBP, GSTO2, RAN, NDUFA2, FMR1, COX10, ATXN3, CAV1, HCRTR1, QRSL1, SNAP25, YKT6, PSPN, WNT1, NANOS3, GRIN2A, CTNNA3, CNTN1, RGS4, RAB3B, NOS3, PEDS1, WNT3, DDRGK1, MEGF8, GABBR1, BCL2L11, ENO1, GRIN2B, TRIM13, HMOX2, UCP1, GK5, BACE1, WASHC1, PRDX3, PTPRU, TST, SOD2, MAP1LC3B, SLC2A9, FOXN3, VN1R1, GPR3, AGAP1, GPX6, NFKB1, CTNS, EIF4E, REL, ATAD1, NEDD8, RPL23A, SYVN1, DRD1, RAB10, RGS2, TNFRSF4, FRMD1, TAS2R13, ICAM1, CYP2C19, S100B, ARFGEF1, DUSP8, HLA-DRA, LIG4, GLS, NEDD4L, PSMC1, CHRNA4, LCN2, AHR, HNMT, DAPK1, RIC3, P2RX6, NAGLU, TFRC, CD44, SLC7A5, CEBPB, ZGPAT, SLC2A14, IAPP, NR3C1, PPP2R2B, SESN2, CCR5, USP30, PLA2G1B, PNMT, GIGYF2, NR1I2, ASAH1, ITPKB, PRKAR2A, HSPB3, UBAC1, LCLAT1, PRKAR1B, PIEZO1, NDUFS3, TAS1R2, TMEM175, TNF, DBN1, NGF, ARID2, NDRG1, CHRNA5, FAS, P2RX2, PPIF, ADI1, KIAA2013, CYC1, STAT3, SHH, NPDC1, MAP4K2, LGR5, MSMB, GNAQ, CCR2, RPSA2, TBK1, CALCA, TSPO, FOXO3, MEFV, CD19, NNMT, CHDH, APOE, PRKAR1A, BMAL1, MT1E, SLC13A5, ALDH1A1, EGFR, KEAP1, CYP3A5, TLN1, CYP3A4, HIPK2, MAPK8, IL1B, RNASE1, SNX3, HIVEP3, APOD, MTPAP, SERPINF2, FAAH, NDUFA1, NUB1, SESN3, NPC2, HLA-C, CYP2B6, PARL, GTF2H1, PPBP, DENR, ARFGAP1, NCAPD2, FSD1, BECN1, H3C10, EPHX1, TGFB2, EXOSC6, RUNX1, HOOK2, ACTG1, GRM8, LDLR, NPPA, DCTN1, GP1BB, TAOK2, CHMP2B, TFB1M, SIRT7, IL2RA, CDK5, POU2F1, MFGE8, ZNF629, FOXA1, PPARA, CAST, BCL2L1, NOTCH4, POFUT1, CYP17A1, GAL, TRPC6, BMX, TBX4, MTRR, ADARB2, SIRPA, CCR3, TRAPPC4, MAP3K13, ELAVL2, CNGA2, TMBIM6, SLC25A3, PHF1, SLC45A3, SYP, CCND3, NFE2, OMP, SOD1, SPTSSB, RAB7A, FKBP10, RCBTB1, CBLIF, FCGR2B, LMX1B, XBP1, THAP1, IGF1, TRAF6, PLB1, FSD1L, HTR1A, MCTS1, ALPP, NUS1, LDOC1, CA8, COL19A1, FAIM2, POMC, ASPSCR1, NEUROG2, PRNP, TGS1, VIP, GJB1, BGLAP, ITGAM, ERG, NOL4L, LSAMP, SMARCA1, CSF2, VPS13C, CD55, MAP3K5, ABCA7, PRKRA, DMPK, LAMB2, DLGAP3, PODXL, ABCA5, NDE1, F2R, CCL5, NQO1, NLN, TFEB, ZNF184, PELI1, HACD2, POLR1D, GRP, CTSL, ITIH1, HLA-DRB1, PRL, UCN, CDH8, TPPP, PGLYRP4, HDAC2, SLC2A4, SALL1, FZD4, SOD3, ATG16L1, KREMEN1, MRGPRX1, B3GALT4, CIT, TYROBP, PRSS2, PDXK, NGFR, TH, FEZ1, CNR2, GLI2, VDAC1, HAMP, TUFM, NUP62, NOX4, IKBKB, FABP3, YWHAG, UBQLN1, EGF, HCAR2, NEFM, IL4, PIAS2, RNF11, CRY1, IL2RB, FPR2, SLC25A27, HOXD13, CRK, FASN, UBE3A, ATG13, NHS, KIF2A, ITGB2, SMPD2, RFC1, PIK3CG, ATP6AP2, MRPL48, NSF, DGKQ, RPS27A, FUS, DNAJC6, TIMM23, BCKDK, CD28, STBD1, PTPN5, CASP1, SLC19A1, NUFIP2, PDPK1, TIGAR, NMS, GPX4, MCPH1, BPIFA2, AXIN1, ATF2, HS3ST1, XIAP, RPSA, OGA, RPL6, ATP13A2, DAPK2, RBM19, ACTG2, RIPK1, SGTA, NDRG2, PIGC, IGF1R, CISD1, ERBB2, BMAL2, ISYNA1, MTOR
Column: Table4.XLSX-topological_parameters-Unnamed_1
Caption: Click here for additional data file

Genes (1909): H2BC12L, RGS9, KL, NPM1, HIPK2, S100A10, SCN2A, ERG, MFGE8, RIC3, PDE7A, OGDH, EIF2B2, RPS6KB1, CDKN2D, CACUL1, SMN1, KRT31, NCS1, ADCYAP1R1, OXER1, MYL4, RNF146, ATP1B4, ATG7, GSK3B, TMEM134, ACACA, SLC22A5, CTSC, CALR, COL17A1, TAL1, CYP1B1, REG1A, ITPR1, USO1, RPS8, NDFIP1, FKBP5, RAB10, TPSG1, HCAR2, SCARB2, GRIA2, HSF1, NEFL, TCOF1, FCGR3A, PLG, LAMP1, FBXW7, HSPB2, SIRT2, ESR1, NUCKS1, MECOM, SLC1A1, LIG4, XRCC3, GABPA, TALDO1, IL17A, OPN3, IL1A, CDKN2A, P4HB, TEF, GBA2, SGCA, LSAMP, SAGE1, AR, PPP1R1A, ACO1, GORASP2, HTR1B, SCN9A, SPRY1, MAP3K12, G3BP1, MSMB, PIK3CG, TRIB3, RMDN1, CYP2C19, LTF, GABBR1, MTPAP, CLN3, CRMP1, TPO, CYP2B6, NDRG1, AXIN1, HPGDS, HOXD13, TFR2, KHSRP, TRAT1, SEC16A, RIPK1, RAB32, ERCC6L2, GPR143, HDAC1, STBD1, SYN3, HSD17B7, P2RX6, SYVN1, HNMT, AGTR1, GPNMB, FGF13, CDCP2, MCU, APP, CD69, NLRP3, RAN, ZGPAT, VCAM1, GRM3, RTN4R, DBNL, GLS, KCNMA1, CDK5R1, PODXL, IGF2R, ACE2, TIMM23, TUBA4A, OBP2A, ARSA, NPPB, AMBRA1, THBS1, CRYM, SV2C, CEL, TOM1, PTGES3, PRKCG, THY1, SCLY, NGFR, PNOC, RPL32, PRDM2, PARL, CA8, SKIL, ADRB2, SF3B1, PPBP, FTMT, RGS10, MTNR1B, CDCA3, VIPR1, BMX, MT2A, PAEP, G6PD, SLC25A28, USP13, SLC11A1, CX3CR1, ST8SIA3, LIPJ, CD55, PTPRU, RAB11FIP3, SLC40A1, ANG, MTOR, TGFB2, PDIA3, PCMT1, ALDH2, PDE4A, APEX1, MLKL, CTIF, SLC25A3, HCRTR1, EIF2B4, TST, CTNNBL1, PICALM, DRC7, NOX1, PPIG, PTEN, MAPT, PHF1, SMPD2, CCND3, CAT, MTX1, RNASE1, TRAM1, OPTN, CD36, FDXR, SAT1, SFTPC, ABCA5, PHLDA2, FAAH, SPPL2C, NR1I3, TMPRSS6, COL19A1, CCR5, TICAM2, SIRT3, GFPT1, WASF2, ZUP1, SLC18A3, CNTNAP2, PEBP1, TNMD, RAC1, UGT1A9, ELAVL2, HRH3, BMS1, PPIL4, SIGMAR1, RBMS3, LGMN, PDE1B, RNF19A, FBXO8, CA2, BCL2L11, CDKL5, CSF1R, ATP7A, QRSL1, PLA2G1B, PLD2, GNAL, EBPL, XAGE1B, WWOX, LEP, PRKN, LINGO1, AIF1, CXCL8, TBP, CMA1, SLC2A9, PLD1, DUSP26, CD47, PTGER2, NCSTN, JTB, PDC, TRAP1, SMPD3, REST, GSTK1, ATR, MFHAS1, RET, CD200R1, SH3BP5, SLCO6A1, GET3, CHRNA5, FBP1, WNT5A, TH, TCF3, CEBPB, SOD1, ATP2C1, TUFM, ATN1, PANK1, KCNA5, LGALS1, SYBU, SLC39A10, NDUFS3, RBM19, TRIM9, PECAM1, ZNF746, GLRX, SNCAIP, PRKACA, SNRPF, CD200, RNF11, CA12, PLXNA4, SLC39A8, CLK1, NOX4, PRDX1, TIPE2, PPARA, OSMR, PNMT, NRG1, MGAM, OPA1, CISD1, MCCC1, BAG1, ST3GAL2, MPRIP, OPRL1, PROKR2, MAP1LC3B, CDKN1B, FXN, MAT2B, GBF1, CAV1, NTS, PXDNL, AOC1, MCHR1, AVP, RAB35, PTX3, GRM8, PPP1R1B, RAB6A, PYCARD, APH1B, GALC, NQO1, PRRX1, PREP, LDLR, UQCRFS1, RAB29, TPM1, NFKBIA, SPP1, DRD4, TACR1, CRK, PSEN1, FYN, CRY1, FST, FOXN3, RPH3A, PTH, IL2RB, MME, HLF, TRIM3, GPRC5D, CHRNB3, KANSL1, TRPC6, CYC1, WASHC1, ITPKB, SLC16A1, HEXA, VPS41, LDOC1, NQO2, POTEF, ITGAM, EEF1A2, RMC1, DHRS11, GPR3, CHMP2B, GRIK3, GDF1, CIT, STX6, MAOA, NEDD4L, PER1, KDR, NAT2, F2R, IFIT3, DNAJA2, LAD1, CRYAB, CDKN1A, TOX3, APC, NPPA, GPX6, PVALB, TARDBP, ATOX1, LILRB1, PPIL6, ZNF436, PSPN, FASN, IL9, DGKD, FGF20, IAPP, MYD88, SV2B, ALPP, STXBP3, CD28, SATB1, ADAMTSL1, LAMB2, PDYN, BNIP3L, TMED9, GLB1, FGF8, HOOK2, GAD1, FGF1, FCGR3B, GDNF, ISG15, CRY2, MACF1, INSR, HAS2, ADA, EEF2K, MT4, SBNO2, MMP7, TFEB, CCL5, PRKAR1B, PRRX2, NFE2L2, SNAP23, CPLX1, ACAD9, ATP1A3, HSPA1A, GABARAPL2, NRTN, MOGAT3, CST3, DRAXIN, FBXO7, BCL2L1, RBM3, IGFALS, PSMG1, VIP, GPR88, ASIP, EIF1, MAP3K3, TREM1, FRMD1, EGF, SERPINF2, CHCHD2, SYP, WFS1, ARRB1, PITX3, FOXP3, NLRP1, ENDOU, UCHL1, RPL6, RHOT1, SLC22A1, GPRC5C, HSD17B10, LRP1, GLUD2, GJB1, AFF1, RRAS, PHACTR2, KCNJ6, COPE, DRD3, CHAT, CCR3, PLIN4, C4B, NDUFA1, SPR, FADD, SLC2A6, TMED7, CASP7, GLUD1, GAK, RFC1, A2M, ITIH1, PDE8B, ALDH1A1, CASR, GPX4, SLC8B1, PON2, CIB1, ARL6IP5, REL, MARK2, DDIT3, NDUFS4, EGFR, NDN, PIK3CD, NUCLEOLIN, BMP2, SNCG, AQP9, MVP, SEPHS1, TYROBP, MIP, DPEP1, NXF1, CHST1, LRP8, ACAD8, EPRS1, PKD1, WBP1L, OGG1, LTA, MAFF, RALBP1, FSIP1, DENR, VEGFA, THAP1, CCN1, ST8SIA4, FBXO42, LSM2, CASP8, PIP4P2, PSMC1, NTF3, MS4A6A, MTTP, TRAF2, UMOD, MFN2, DECR1, AXIN2, LY6E, USP30, E2F1, CYBB, IKBKB, AFF2, PPIF, PNO1, GLP1R, F12, TIMP1, ROS1, NOS3, NAGLU, ST13, USP24, DTNBP1, ANO3, DLG4, HIF3A, SLC6A8, ATG5, RPSA2, GRK5, PTPN6, TPPP, PEAK1, SLC25A27, TCEANC2, MDGA2, SIRT1, NTRK1, TOMM20, FBXO48, SEMA5A, SHMT2, TMEM106B, SIRT7, XBP1, LCN1, HCN2, RING1, AKR1A1, CDNF, VCP, GFAP, TAC1, PAX4, RPS6, MT-ND2, CAST, SEMA6A, HLA-C, DRD1, BMAL2, HLA-DRB1, IGF1, BCKDK, ECD, HMOX2, PROP1, GABARAP, CLSTN3, SMPD1, PDSS1, PPP1R13L, PCP4, TPTE2, FMR1, SIRPA, RAB6B, PPIL2, PRKACB, SMARCA1, MAPK3, MMRN1, FBRS, ARF3, MCL1, MAPK8, DMRT1, PAPOLA, HSPB1, ACTG1, GSTA4, GPR78, MCPH1, TXNRD1, SYT11, MAPK8IP1, ZNF165, XIAP, BAP1, WAS, PPARGC1A, CPOX, TCIM, PPIL1, MMP1, PRKAA2, PSMD6, NEIL1, DLG2, LINGO2, CTNNA3, TMEM229B, APOD, UBTFL1, SNX6, PLXNA2, DAPK2, CSRP3, BPIFA2, TRAF6, RAPH1, MEF2C, VPS26A, SI, GPR65, DNAJC1, RAI1, UBB, KLK2, PPP4C, NMD3, GLA, CSNK1D, LAMP2, IDUA, ELOVL7, EPB41L2, HS3ST1, CHRNB4, ADH4, S100A9, CD44, VPS29, USP37, UBTF, RAB1A, WNT3, ATF4, FOXA1, PGLYRP3, NGF, CSMD1, RAB39B, KRT10, TP53, TAS2R38, FKBP7, NTF4, EIF3A, DEPDC7, MPHOSPH6, SETD1A, MCAT, CALCA, MATN3, UGT1A5, BDNF, TAS1R2, ATG16L1, ADH1B, HNF4A, LRP6, IMMT, PSMD11, USP10, HDAC9, KLK6, XRCC1, ANGPT1, GBA1, NDUFV2, GOLGA6A, CNBP, ASIC2, SOAT1, SPTBN1, EIF4A2, SLC30A10, PSMC4, C1R, PLPPR1, MTHFD1, CHRM3, F9, TBC1D9, PAK1, SLC16A7, SGCB, PPARD, MRGPRX4, ABCC8, PGK1, CHRNA4, ATXN3, LMX1B, PLEKHM1, GRIN2D, RPL23A, ARFGEF1, XK, HLA-DRB5, IFNG, FKBP2, ADH1C, CHORDC1, TMEM230, AQP1, CTSK, NDE1, GLIS1, CYP2D6, NPM3, STMN2, LMX1A, MAOB, NNMT, IL23A, POLG, MTIF3, TXN, RCBTB1, FGG, NDRG2, ART4, SALL1, MTDH, PLAG1, MEF2D, ALAD, GNAQ, MIDN, MAPK10, HCN1, SLC2A13, TRIM27, NANOS3, KNG1, TRIM10, RSPO2, DMPK, CCL3, GPX7, CTSL, SELENOP, TNIK, VSX1, SMG1, CCL2, PCNT, SEL1L, GIT1, SMN2, RHOV, ARID2, NCAPD2, PPM1H, PAFAH1B1, MOG, CTSB, NOTCH2, GLI1, CLU, SRA1, PENK, HMGB1, GTF2H1, AMFR, KLC1, TLX1, TTR, IZUMO1, DDC, GAP43, YWHAZ, SETD2, GPR17, LIF, HDAC6, CNR1, PLK2, PPP1R17, AHR, HSP90AA1, EIF4G1, FTH1, STX1B, PRSS53, EIF4EBP1, WNT1, IDE, SHMT1, LCLAT1, GJC2, AGER, KRT7, RPS28, INPP5K, MCOLN1, ECHS1, NIF3L1, FBXO41, ADIPOQ, CHI3L1, PARK7, SLC1A2, IL4, IGF2, EZH2, HSPA4, FAS, COX5A, SORL1, ALOX5, NUDT1, B3GALT4, TMEM175, CACYBP, GSR, SATB2, SLC1A6, DCDC2, TRH, PAM, LBP, CUX1, KREMEN1, NEDD4, ASXL1, AKR1B1, TET1, GRK6, KHDRBS1, TAF1, EIF4E, MYO5C, ZFPM1, FAM47E, TBC1D5, ATXN2, MAP3K5, FA2H, TOR2A, ESR2, MAG, CADPS2, TNFRSF1B, DOCK3, VSNL1, DLGAP4, CYP20A1, SLC6A2, SBNO1, ZNF569, TRPM7, COX10, CD2AP, CASP3, DVL1, UBAC1, OPRM1, HCLS1, NR0B2, TBK1, MSC, POFUT1, PTGS2, TLCD3B, TSPO, CYP4F3, NR1I2, TYR, QDPR, AFDN, TNK2, TPT1, KLF6, S100B, NR2C1, AMIGO2, STXBP1, SUCLA2, HEPH, GSTP1, RHEB, IL10, NSF, GRM4, CTRL, SART3, KIAA2013, SOX2, SKP1, ATG13, EEF2, NEDD8, DUSP8, GCH1, FZD4, RIPK3, MX2, RMDN3, CD34, SLC13A5, TFRC, PGLYRP2, NEDD9, CYP3A4, GPR142, DNER, FKBP1B, STAT4, ADGRB1, PAWR, NOD2, NHS, POMC, GAL, MEFV, TGS1, EXOSC6, IL7, KLK3, MUL1, SLC8A3, TET2, RTN1, GPX1, HSPA9, SNAP25, MAP2K7, HSP90B1, MAP1S, DNAJB9, BACE2, OPN4, VIPR2, FMO2, SERPINF1, GK5, HACD2, CCKAR, LRRK2, NRF1, TMPRSS9, SHC3, HLA-DRA, TCL1B, MBD2, JUP, CYP17A1, SST, PIEZO1, MRGPRX1, SERPINE1, CASP9, MCIDAS, SLC25A1, GDF5, ELAVL4, FOXA2, LCN2, PROC, LGALS4, NR3C1, SLC11A2, CAPN1, ZSCAN21, BECN1, LRPPRC, CX3CL1, SLC14A2, POU5F1, PIAS2, NUB1, HLA-DQB1, PTGER4, TNKS2, USP25, ENDOG, ERBB2, CXCR4, FKBP1A, FOXO3, TLR4, DNAJC13, UBE2V1, FGF23, ERN1, YWHAE, PGLYRP4, RPS27A, ORAI1, PPY, SGK1, MRPL48, CALB1, BAG3, ATXN10, ATM, LAMP3, ASAH1, SIPA1L2, NPAS2, CNGA1, GRK3, EHHADH, AHSA1, NUS1, STAT3, HSD17B6, SLC20A2, RENBP, DCTN4, MMP3, USP15, GAST, SLC45A3, INS, DHDDS, GPC4, USP1, CFP, KCNJ4, LPA, PSEN2, FBXO2, TINAGL1, RPSA, PTGES, AIMP2, BGLAP, PSAP, MGMT, MC1R, VPS35, PTPN22, GPR37, ZP3, RAB7B, APLNR, PRDX2, ABCB1, KCNIP4, AKT1, HK2, DDRGK1, FLVCR1, PTGDR2, FKBP9, MT-CO2, RIDA, HK1, STK39, IREB2, PPIL3, PSG5, PGLYRP1, RUNX1, TKT, NKTR, GCG, SLC19A1, GRIN2B, DAPK3, UTRN, HGF, TIMP2, YIPF3, ZNF512B, PROK2, CDH8, MAP4K4, KEAP1, ASAP2, LRP2, AGAP1, LIFR, SLC6A3, HTRA1, CCK, GPR151, HTRA2, OCM, FAM187B, HCRT, RB1, AQP4, ESRRG, AIFM1, CUL9, VGF, DNM3, DPP4, PPP1R15A, PIK3C2B, EIF2B1, DCTN1, PRDX5, HSPA1L, SMUG1, GRAP2, MSRA, TM7SF2, TGFB1, PIK3CB, GSTO2, B4GALNT1, HTR2A, PSMB9, PSAT1, DBH, ANKHD1, BACE1, SCG3, EPHB1, APOC3, TSC2, CNNM2, CRAT, GJB2, NT5E, HDAC2, GPR55, LRPAP1, REM1, DST, HS1BP3, COQ2, CNTN1, RGMA, MT-ND1, NPDC1, MTA1, PGP, PRL, TRAPPC2L, NPTX2, IL6, PHB1, RAP1B, SIT1, MT1B, SGSM3, TMBIM6, DYNLT3, UBQLN1, ZNF646, UQCRH, MFAP1, BIN3, BAX, IFNAR1, AGFG1, USP3, BMAL1, LMNA, P2RY2, CCN2, TRIM13, ATP13A2, SEC14L2, CHCHD10, SCN8A, ERBB3, AGT, RTL10, GSTM2, CAV2, SLC6A11, NOCT, TYMS, SLC39A2, TBX4, P2RY6, ARC, SNRNP70, P2RX5, TREM2, HSPB3, FSD1, NEFH, BST1, BIN1, MMP9, EIF2B3, MT-CYB, CRP, SCD, L1CAM, MAP2K6, CNTF, GTF2H4, CCR2, FRY, USP40, NEFM, LGR6, GPER1, ZFYVE26, BCL2, HLA-B, TOMM40, TUSC2, ADORA1, TMC3, TRMT112, CYP11B1, IGF1R, SLC27A2, TRIM32, PIN1, PM20D1, SEPTIN4, LPAR3, HAPLN2, RPL14, GRP, HSPD1, PDHA1, SRGAP3, SLC50A1, AGO2, RPL13, SLC2A1, POU2F1, FFAR1, MTR, TNFRSF4, FGF2, CNR2, APBB1, FAIM2, CAB39L, C4A, ELF4, YWHAG, ZFP90, PTN, GRM2, ABCB6, MTHFR, SIGLEC7, CYP3A5, MBD5, PEA15, B3GAT1, GLI2, BRINP1, CNGA2, ITPR3, SCN1A, DAPK1, RNF41, PLEK, CARD16, CCR7, CXADR, TRPM2, ACSBG1, PDXK, PITX2, PDIK1L, PAGR1, NPC1, HSD3B7, NOL4L, BCR, SPG7, H3C12, ACHE, GHSR, CHP1, TUBA1A, UCP2, APOB, MYDGF, FASLG, MARK1, CCL26, NPY, IP6K2, DCN, TLR9, BCHE, COX8A, SOST, ACP3, ALB, ARFGAP1, SOX6, MAP1LC3A, CD24, ADARB2, TF, ICAM1, GNPDA2, DBN1, CDK1, SELENOH, CASP6, P2RX7, TRIM41, MSX1, MZB1, NDUFA2, SRRM2, SOD2, SYNM, SPN, PSMA2, RAD51B, EIF2S2, CSF1, HCN3, CYP27B1, HTR1A, EEF1A1, CYP1A1, PDPK1, GAPDH, SOD3, SLC41A1, DNAJB6, HTT, SLC7A11, PHYHD1, GAD2, ANK2, DRD2, CTSZ, HIVEP3, ANKK1, ANGPT2, C9orf72, TIMP3, APAF1, GPR37L1, MT3, FTL, ACO2, PINK1, DNMT3B, NACC1, NUCB1, MGLL, ELAVL1, GIGYF2, FGF9, TNFRSF14, PRDM6, OGA, DNAJC5, SH3RF1, XPO5, TRIM17, DRD5, GDF15, SHH, CHM, CASK, CRYZ, FOSL2, PPARG, NEUROD6, ZNF629, STIM1, TPCN2, RER1, NUP62, LPO, XYLT2, ACTBL2, LAG3, NOS2, MBP, NBL1, HP, FKBP4, MMP8, CFB, F2RL1, TAS2R13, WNT4, ABCC2, PPP1R9B, MAP4K2, GIP, VDR, OR13C5, POLR1D, SLC6A13, NDUFAF2, SLC6A4, MAP3K11, SESN3, PTPRC, NR3C2, LY6G6D, ATAD1, RMDN2, TMEM59, VHL, RIT2, SYNJ1, EGLN1, DICER1, FGF18, DUSP2, F2, DDX53, GALNS, HIP1R, TAOK2, TOR1A, PRKAA1, DBI, ACTG2, CASP1, MCTS1, SMS, SIAH1, DCUN1D1, FKBP10, RAB4A, EPHB2, FABP3, CYP2E1, NFKB2, CHIT1, NLN, NTRK2, FOXO1, KMT2A, SLC8A1, ARIH1, NPEPPS, INPP5F, TFB1M, TMED10, PELI1, TLE5, SESN2, SNX3, IL13, NES, MTFMT, LGR5, NR4A2, GP1BB, MAS1, MRGPRX3, MINDY4, MPZ, PROCR, CNKSR3, HMGXB3, APOA1, MAPK14, VN1R1, LAMC2, KLK7, SELENOT, DPP7, IL33, HPD, PSIP1, GC, PDSS2, ACY1, PFN3, NDUFS7, SOX4, HERPUD1, DNAJC14, CSF3, MAP2K2, NFKB1, GRN, PDIA2, RRAS2, PRKAR2A, NOL3, CYP1A2, ASAP1, FYCO1, UTS2R, YOD1, PTPRA, UCHL3, ASPSCR1, DAXX, LRRK1, HTR6, ACTB, TIGAR, NOTCH4, CUL1, BRCC3, CALCOCO2, DHDH, KLF9, ENO1, CLOCK, TLN1, NRGN, RXRA, IL18, SERPINA1, MEGF8, TRAPPC4, COL11A2, PON1, UBC, CCN6, KDM6B, PIK3CA, MAP2, REN, PLB1, C19orf12, PPP3R1, CCDC82, HSPA5, PHOX2B, EBF3, LGALS3, MYOC, YWHAH, SPTSSB, SOCS3, MAK16, PTPN5, ARR3, TP63, CACNG5, ATP6AP2, ATP13A4, TXNIP, RAP2B, SYT17, ARPC3, IL17D, CTNS, IL27, HEATR3, TNF, HIF1A, TRPV6, CDK6, ACOT7, BORCS7, DYRK1A, GLUL, PAH, APRT, HBG1, NUCB2, SUGT1, FKBP3, ASCL1, ROCK1, VPS13C, RGS2, SPHK1, PIGC, DLGAP3, KLF4, FBXW12, GSTO1, GPR6, PTBP1, EPHX1, PEDS1, GSTM1, BAG5, GATA2, LONP1, CRISP2, UBQLN2, HMOX1, SELE, FXYD1, HLA-A, UBE2L3, SLC7A5, VIM, STUB1, MT1A, CALD1, GSPT1, RREB1, PRKAR1A, TRPC1, POLB, ATP5F1B, APOE, MYCN, FN1, P2RY1, ATG12, STH, SERPINA3, COL5A2, MAP3K13, LYPD5, REG3A, GRIN2A, NEK1, GPR139, PNPLA6, PDE10A, CALB2, NFE2, PDE7B, SCGN, CYP2C9, HNRNPA1, CTSD, ZNF184, ITGB2, ANKRD50, SERPINA5, DPYSL2, CP, EGR1, CCDC62, GRK2, MAP6, FLNB, ENO2, CD14, PRKD1, PANK2, DLD, UBE2K, PRKCD, XPR1, PLA2G6, ADAM17, PPID, SP1, ULK1, MRC1, EHMT1, CNTN2, CXCL12, FUBP1, CDK5, MMP2, RRN3, ADCYAP1, ANXA5, MAP1B, ARG1, DDIT4, DLG1, DGKQ, UNC13C, SEC22A, ADCY5, MAPK1, FAF1, CACNA1A, PSPH, RABEP2, CASS4, QSOX1, FCGR2B, SNCB, UBE3A, NUBP1, CDA, IL1RN, RPS4X, APLN, NR4A1, PRKRA, PARP1, GRIN2C, ACE, CTNNB1, SQSTM1, P2RX3, PQBP1, SARM1, FBXO9, FPR2, CALCR, ITGA8, HDAC4, ANK1, NPC2, NCAPG2, FSD1L, PDAP1, ADORA2A, ADI1, ISG20, SREBF1, ABCA7, TFB2M, CYLD, ATF2, THOP1, NPPC, EDN1, PDCD2, PRDX3, ISYNA1, CRHR1, MRPS30, VDAC1, DNAJC6, COL13A1, MED1, HSPA8, MYC, MTRR, FHL5, SLC7A1, SLC2A4, VAPB, MPO, SLC33A1, FEZ1, CREB1, IL1B, NEUROG2, FUS, MCF2L, PACRG, ABL1, HOMER1, MIF, IL2RA, POLDIP2, NCEH1, SIRT5, CD38, NCK2, GHR, NMS, TMEM163, P3H4, PRNP, DNAJB1, ADAM10, RAB8A, MT-ND3, TIAL1, CTSO, COMT, PSENEN, CD59, TAP1, HAMP, RNH1, RAB3B, PLK1, NELFE, DNMT1, COPS5, GRIN1, NECTIN2, ACMSD, TPH2, CD180, UCP1, OR10A4, PRKAB1, KIF2A, TXNRD3, MANF, SH3GL2, ADH7, TYW1B, P2RX2, MT1E, ABCA1, TIMM8A, GPR158, RGS4, EPO, P2RX4, GPRC6A, CD19, NOS1, LRP10, GTPBP6, PPP2R2B, TLR2, SLC2A14, CHDH, NUFIP2, YKT6, IL13RA1, EPHX2, MKRN2, NFE2L1, TFAM, VPS11, STAT1, CCKBR, ROCK2, PSMB8, DNAJC12, SGTA, TLX2, COASY, PROS1, OXR1, GRM5, CDC42, P2RX1, PCNA, RAB1B, PTK2B, CWC22, DCC, RAD51, TGM2, FGB, HFE, GJB6, HSPA1B, DNM1L, SNCA, RAB3IP, CHRFAM7A, SLC18A2, OMP, LIN28A, BRAF, FCER2, CSF2, UCN, BMI1, RAB7A, STK35, CEACAM6, MOK, SLC17A6
Column: Table4.XLSX-topological_parameters-Unnamed_2
Caption: Click here for additional data file

Paper: PMC9563388 (part 1 of 2)
